Paper: PMC13174248
Source: Rummagene, which extracts columns of genes from supplementary tables. Genes are given as human symbols even where the study used another organism, and not in the table's order.

Column: mmc6.xlsx-5_-_Jacquere_untargetable_genes-Input
Genes (116): CT45A1 CT45A2 CT45A3 CT45A5 CT45A6 CT45A7 CT45A8 CT45A9 CT47A1 CT47A10 CT47A11 CT47A12 CT47A2 CT47A3 CT47A4 CT47A5 CT47A6 CT47A7 CT47A8 CT47A9 DUX4 FAM90A11 FAM90A12 FAM90A13 FAM90A14 FAM90A15 FAM90A16 FAM90A17 FAM90A18 FAM90A19 FAM90A23 FAM90A24 FAM90A3 FAM90A5 FAM90A8 FAM90A9 GAGE1 GAGE12B GAGE12C GAGE12D GAGE12E GAGE12F GAGE12G GAGE12H H3-3A KANTR NBPF15 NBPF19 NBPF20 NPIPA1 NPIPA2 NPIPA3 NPIPB7 NPIPB8 NPIPB9 OR4F16 OR4F21 OR4F29 OR4F3 POTEC PPIAL4C PPIAL4G PTMA RBMY1J RPL21 RPL29 RPL39 RPS29 RPSA2 SPDYE10 SPDYE11 SPDYE13 SPDYE14 SPDYE15 SPDYE17 SPDYE8 SPDYE9 TAF11L10 TAF11L3 TAF11L4 TAF11L5 TAF11L6 TAF11L7 TAF11L9 TBC1D3 TBC1D3C TBC1D3D TBC1D3F TBC1D3I TBC1D3K TBC1D3L TP53TG3 TP53TG3B TP53TG3C TP53TG3D TP53TG3E TP53TG3F TSPY10 TSPY3 TSPY4 TSPY8 TSPY9 USP17L11 USP17L17 USP17L18 USP17L19 USP17L20 USP17L22 USP17L24 USP17L25 USP17L26 USP17L27 USP17L28 USP17L29 USP17L30 USP17L5
